Paper: PMC11958914
Gene lists read by software from the paper's tables and supplementary files (Rummagene). Names were converted to human gene symbols, whatever the organism studied; row order is not kept.

Column: 12672_2025_Article_2167.nxml-Table_2-Gene_name
Genes (8): VDAC2 AKR1B1 PSME1 ENO1 HSPB1 PRDX6 SDF2L1 PHB1

Column: 12672_2025_2167_MOESM1_ESM.docx-2-Genes
Genes (5): VDAC2 AKR1B1 PSME1 PRDX6 PHB1
